Paper: PMC8843034
Gene lists read by software from the paper's tables and supplementary files (Rummagene). Names were converted to human gene symbols, whatever the organism studied; row order is not kept.

Column: Table_1.DOCX-1-Locus
Caption: collected at baseline recruitment. Detailed questions about the sleep behaviors have been described in **Supplementary Files**  Click here for additional data file
Genes (223): A1CF, A4GALT, ABCC1, ABLIM3, ACVR2B, AFF4, AGMAT, AHR, AK5, AK6, AKR1A1, APH1B, APOL3, AQP4, ARG1, ARID5B, ARL15, ASTN2, ATXN7, BCAR3, BCAS3, BCL2L14, BLK, BTBD1, C17orf67, CACNA1S, CALCRL, CALR, CASZ1, CBLB, CD34, CDC14A, CDK12, CEP89, CERS2, CGNL1, CHD9, CHMP1A, CLDN14, CPS1, CRIP3, CYP1A1, CYP24A1, CYP26A1, DAB2, DACH1, DAG1, DCDC1, DCDC2, DCUN1D4, DDX1, DMGDH, DNAJC24, DNM3, EDEM3, EEF1AKMT2, EPB41L3, ETNPPL, EYA4, FERRY3, FGF5, FOXD2, FOXO3, FST, GAB2, GATM, GCKR, GNAS, GSS, GSTA2, HGFAC, HMGA1, HMGCLL1, HOXD8, IGF1R, INO80, INS-IGF2, IRF5, ITCH, KBTBD2, KCNMA1, KCNQ1, KIAA1614, KLHDC7A, KNG1, L2HGDH, L3MBTL3, LARP4B, LRP2, MACROD2, MAFF, MAMSTR, MAP2K4, MARVELD3, MECOM, MFHAS1, MLLT3, MPRIP, MRPS30, MRTFA, MSL2, MSRA, MYO19, MYPN, NEB, NFATC1, NFE2L2, NRG1, NRG4, NRIP1, OBSCN, OR4B1, OR52H1, ORC4, OSBPL2, PARG, PCK1, PDCD11, PDE1A, PDILT, PFKFB2, PHLDA1, PIK3R1, PIK3R3, PIP5K1B, PITPNC1, PKHD1, PLA2G4A, PLCB1, PLXNB1, POR, PPARGC1A, PPDPF, PPM1J, PRAG1, PRKAG2, PRKAR1A, PRRX1, PSD4, PTPN14, QSOX2, R3HDM2, RAI14, RDH14, RERG, RGS19, RIN3, RPL3L, RRAGD, RRAS, RREB1, SAG, SCAF8, SCAPER, SDCCAG8, SENP2, SFMBT1, SH3YL1, SHH, SHLD2, SHROOM3, SIM1, SIN3A, SLC15A2, SLC22A2, SLC22A4, SLC25A29, SLC34A1, SLC35G2, SLC39A13, SLC47A1, SLC6A13, SLC7A6, SLC8A1, SMAD3, SND1, SORBS1, SORL1, SPATA7, SPEG, SPTBN1, STC1, STON2, STRA6, SUPT3H, SVIL, SYN2, SYPL2, TEX14, TFCP2L1, TFDP2, TFEB, TGFBR2, TMEM60, TNP1, TPCN2, TPPP, TRAP1, TRIB1, TRIM46, TRIM49B, TSPAN14, TSPAN9, UBAP2, UBE2H, UGT8, UNCX, VKORC1L1, WBP1L, WDR1, WDR72, WDR73, WNT7A, WWP1, WWP2, XKR6, ZBTB38, ZFHX3, ZFP36L2, ZMAT5, ZNF260, ZNF585A, ZNF641
